Paper: PMC3504154
Source: Rummagene, which extracts columns of genes from supplementary tables. Genes are given as human symbols even where the study used another organism, and not in the table's order.

Column: pone.0049684.pdf-5-ATP6
Genes (9): MT-ATP6, MT-ND5, MT-ATP8, MT-ND4, MT-CO2, MT-ND2, MT-ND6, MT-ND3, MT-ND1
